Paper: PMC12706688
Source: Rummagene, which extracts columns of genes from supplementary tables. Genes are given as human symbols even where the study used another organism, and not in the table's order.

Column: AGE-56-0-s002.xlsx-priv_prot_changing_variants_het-Unnamed_7; AGE-56-0-s002.xlsx-priv_prot_changing_variants_het-Unnamed_8
Genes (290): FBRSL1, CCDC200, RPS6KA1, RRP1, SCRIB, ST6GALNAC2, ACSS2, PDE3B, SORL1, ALDH4A1, IQANK1, DNAH8, UQCC1, MTFMT, VPS13B, PKHD1L1, PIEZO2, BAG3, UTP18, SNX6, GXYLT2, TNS2, BOP1, EIF3A, RELT, KIF25, SLC27A4, FOXN3, KCNA5, TSPYL1, PYGB, MNMIP1, KRT84, NLN, HBS1L, AGMO, FMN1, ECEL1, DRC11, TOR2A, TANGO6, CENPC, GATAD2B, MPEG1, PAPLN, UBE2E1, HEATR4, C2CD4B, SEPTIN11, STAP1, LTBP1, HELB, LCORL, NEK5, HSD17B3, INPP5F, PSME2, PLEKHA6, CD248, SCAI, EXOSC4, PTPRF, NYNRIN, NEIL3, JRK, SLC39A4, ABCA5, MLF1, HPX, NOTCH2, SPATA20, ABCC11, ADAMTSL3, IRAG1, RHPN1, VMA22, TMEM235, ABCA10, AURKB, VEGFC, CROCC2, VOPP1, NACAD, CILP, ADAM8, PCARE, SATB2, NKPD1, AFG3L2, ATP6V1C2, MYO18B, FFAR4, JARID2, LRRC43, RASAL2, SOCS4, FAM13C, PVR, LRRC52, ADRA2C, AHNAK2, AZIN2, PKN3, IL9R, CDK5RAP2, APC2, RHOF, ZNF517, HOXA11, RTKN2, SPMIP7, FAM13A, ZSCAN12, GPATCH3, IMPG1, IFI16, SIAH1, ADCY4, RABL2B, TCHH, SPTBN2, AIG1, ADGRF3, RFK, ZC3H3, CHFR, IQCH, HMGCS2, ARHGEF7, TRMT44, SPHK2, FAM43B, PNLDC1, KRT76, TEKT5, TLE2, EIPR1, EML6, PLEKHG2, RNPEP, GSS, CIZ1, TDRD1, RRM2, HOXA4, TBC1D23, CRY2, CAMTA2, SETD1B, ISLR, TIE1, NBAS, RHBDF2, PLEKHM1, HES4, ISCA2, CUL9, PARP10, ZFP64, NAV1, DST, CD55, SAMD11, MED12L, SLC27A3, SPPL2C, NFATC2IP, ZNF407, MKI67, OPTC, ANXA1, SPART, HRH3, MAB21L4, PHYHIPL, MRGPRX2, EFCAB6, SETX, CXXC4, TENT4A, EXOC3L2, SLC35F3, PCDH12, KDF1, KIF26B, PCDH8, HMCN1, CCDC83, PUM1, BACH1, SMC1B, DISP1, PIMREG, ZFAT, PCNX3, GPR160, LRP2, TGFBR1, PODXL2, FANCA, FUT2, UVRAG, SMIM28, IRGC, CA11, MIGA1, TTN, QRICH2, ZCCHC17, SHROOM2, ITGB3, AGXT, GPA33, ATF5, DNAH10, CCDC27, OAS2, TBCE, ELAPOR1, FYB2, GNA12, SEC16B, RASIP1, GPR31, KRT24, SLC39A14, CENPU, BCAR3, NUMBL, MYO16, FCRLB, COG1, THSD1, LYRM2, SDHB, MEI1, CADPS, SPATA17, SLC37A1, PALM2AKAP2, DMD, MERTK, PHGDH, CEACAM16, HOXD3, LMO7, SH2D3C, MICAL2, SLC2A3, SMPD1, ZDHHC7, KARS1, TP53I11, ALDH18A1, PDZD8, MAST1, RIBC2, RNF31, ZNF219, ATP1A1, CALCOCO2, ADGRG2, STRIP1, HSPG2, CCDC33, LIPF, MTUS1, ITGB2, RFXAP, DNHD1, HMCN2, PIK3C2G, CYP2A13, KIF26A, BMPR1B, SEC24A, UTRN, ENTPD1, HDAC1, KCNV2, GPR158, NPHS1, CEACAM20, TBXT, IFT27, CHADL, ADAD2, COL4A1, PLEKHG1, KCTD1

Column: AGE-56-0-s002.xlsx-priv_prot_changing_variants_hom-Unnamed_7; AGE-56-0-s002.xlsx-priv_prot_changing_variants_hom-Unnamed_8
Genes (39): CREB3L3, WNK2, MYL10, IARS1, TMPPE, PRR36, NOL8, HS3ST6, NCKIPSD, LHFPL2, MUC16, TSR1, TNC, NEU1, HSH2D, ZBTB47, TSR3, MUC2, PBRM1, ECM2, IQCN, AP3D1, DHX37, NIBAN3, WDR19, SDK1, ANKRD13B, ANO8, DNASE1L3, IL27, ARHGEF28, ZFHX4, FIZ1, CDH17, LIFR, ADGRV1, LHFPL5, ALS2CL, ZNF555
